Paper: PMC9406732
Gene lists read by software from the paper's tables and supplementary files (Rummagene). Names were converted to human gene symbols, whatever the organism studied; row order is not kept.

Column: cells-11-02498.nxml--Target_Knocked_Down
Caption: Veremeyko [19], we demonstrated that EGR2 knockdown enhances the M1 phenotype, as summarized in **Table 1**  A summary of how siRNA-mediated knockdown of selected target genes alters the phenotype of BMDMs based on the sequence of transfection and polarizationEGR2IL-4IRF3IRF5NOS2TLR4
Genes (6): IRF5, NOS2, IL4, TLR4, EGR2, IRF3
